Gene lists read by software from the paper's tables and supplementary files (Rummagene). Names were converted to human gene symbols, whatever the organism studied; row order is not kept.

Genes (237): MBOAT7 GSTA2 MPZL2 LIMCH1 AKR1C2 CD74 PDZK1IP1 PLBD1 TSPAN1 ALOX5 JPT1 KDELR3 BAIAP2L2 AKR1B10 SUSD6 SYT8 KCNK15 NEB NQO1 GABRP PSMB9 CBR1 GCNT3 AGR2 CAPN8 DDIT4 ALDH1A2 PFKFB3 DPAGT1 NOSTRIN ARPC1B MYO7B CXCL17 F2RL1 PLAUR MUC5B SLC1A5 AP1M2 GSN SERPINB1 DUOX2 PGD VSIG2 MUC6 DDR1 SPATA20 TMEM37 PKM TMPRSS4 MUC5AC KRTCAP3 CHST4 PHLDA2 LAD1 TMEM45B FUT3 CLDN10 TCN2 ASRGL1 LAMB3 EPCAM KLF5 KRT19 FUT2 CPM PYGB ATP1A1 ABHD3 SLC67A1 PCSK5 S100A6 EPS8L3 ATP10B PFKP MMP1 HS3ST1 AQP3 MVP TAC1 FA2H FAM177B TMEM106C ELF3 SLCO2A1 APOL1 CEACAM6 MMP7 ADM CAV2 PIGR TFF3 SPP1 CAPN2 RBM47 PLD1 ANXA13 GBP3 TM4SF4 TACSTD2 CRISP3 CTSH CAPN5 ITGA2 TMEM54 IFI27 CD44 DENND2D TFF1 TPD52 PARM1 PTPRH ITGA3 BHLHE40 CD82 BCL6 PSMB8 FOS TRIOBP S100A11 FAM3D EFNB1 TINAGL1 REG1A LGALS3 RNF128 UGT2A3 CLDN7 SLC6A20 MTMR11 MLPH CRP AREG PROM2 MUC20 STXBP6 ST14 LGALS3BP LCN2 TES KLK11 TUBA4A ANXA4 DUOXA1 GGT1 SDCBP2 SPINT1 WFDC2 FHL2 PRSS3 LYPD6B CLU TKT PIM3 ACE2 UGT2B7 LGALS4 UNC93B1 CYP4F11 RDH10 ANPEP PRR15L SRD5A3 SLC44A4 SLC10A3 SERINC2 DUOXA2 CLDN4 BACE2 SLPI MUC1 TMC5 ANXA3 TSPO LYZ BIK TCN1 UGT2B15 CLDN3 TFF2 C12orf75 KRT7 ADRA2A UNC5CL SCAMP2 FXYD3 USH1C ABHD4 ADAM28 FCGBP SPINT2 FGF19 EGLN3 ANXA2 PRSS8 HPCA GOLM1 EZR ARL14 ITGB4 F5 RAB25 HIF1A LRP10 TMEM125 ADGRG1 MYO6 TBXAS1 AKR7A3 MUC13 SLC2A1 ECM1 G6PD TM4SF1 GALE ABCC3 PLPP2 QSOX1 ALDH3A1 CAPG HTATIP2 CLDN2 TTC39A ANXA11 CA9 TC2N GPX2 GDA GMDS ERN2 B3GNT3 LAPTM4B MISP SLC1A1 MUC3A TSPAN8 TXNRD1 CD24
Column: 41467_2019_11266_MOESM8_ESM.xlsx-Supplementary_Data_5-Unnamed_2
Caption: negative for traditional biliary markers (Fig. 1b, c, Supplementary Data 3). Exclusively within the CD23**5**  Supplementary data 5

Genes (100): FGFR3 KRT8 CDH6 ONECUT1 LAMP2 CDC42EP1 HNF1B CLU TM4SF4 UGT2B15 SEMA6A YPEL2 CLDN6 SPP1 SERPINA1 FN1 STAT4 CAV2 EHF EFNA1 CSPP1 ACSM3 GC GPRC5B FGFR2 ERBB3 AMBP FOS CLDN1 AFDN CLMN CDH1 ALCAM LMCD1 SFRP5 NEDD9 CTSH AGT MCAM ANXA3 SLC17A4 SOX9 LAD1 NCK2 TTR HABP2 SLC12A2 PTPRF EPCAM MAGI1 ALB DCDC2 STAT1 OCLN ANXA4 PGCKA1 SULT1C4 RNF128 DAPK1 KIFC3 LLGL2 SORBS2 CLDN3 ABCC3 PLPP2 TES BICC1 PAH DST ANXA13 BAMBI SLC44A3 SERPINA5 SPATS2L TNFRSF12A HSPG2 SLC4A4 SERPING1 PKHD1 IL1RAP DSP ITIH2 PROM1 KRT19 RNF19A SNAP25 CTNND2 CCDC198 ELF3 PERP CD24 GRB7 VTN SERPINA4 ANXA2 PRSS23 ZBTB20 ATP1A1 AKAP7 SPINT1
Column: 41467_2019_11266_MOESM7_ESM.xlsx-Supplementary_Data_4-Unnamed_2
Caption: negative for traditional biliary markers (Fig. 1b, c, Supplementary Data 3). Exclusively within the CD235a−/CD**4**  Supplementary data 4

Genes (55): ANKRD36C LDHB FGFR2 ANXA4 TTN SOX4 TM4SF1 DCDC2 SPINT2 ANXA3 CYBA CXCL1 C12orf75 TPM4 ITGB8 CLDN4 KRT7 LAD1 SPHK1 BICC1 CCN1 SFRP5 CD47 GPRC5B WWTR1 KRT19 S100A6 TACSTD2 CHST4 ATF3 LGALS3 PPP1R15A SPP1 FOS CAPN2 AQP1 EPCAM IER2 CLDN10 CFTR PLPP2 MUC6 CAV2 CXCL6 TESC SPINT1 MMP7 GSTP1 S100A11 PKHD1 FOSB CD24 ANXA2 NEDD9 SLC12A2
Column: 41467_2019_11266_MOESM5_ESM.xlsx-Supplementary_Data_2-Unnamed_2
Caption: SOX9, but interestingly most are highly ALB+ as well (Fig. 1b, c, Supplementary Data **2**)  Supplementary data 2

Genes (94): G0S2 CPS1 FGB APOE C4BPB SERPINF2 HMGCS2 APOA1 APOM SULT2A1 MST1 ASGR1 HAMP ADH1B SERPINA7 LBP MT2A GPX3 F12 ITIH1 SERPINC1 NNMT MAT1A SAA1 F2 LEAP2 ACSM2A HPD APOA2 PON1 CES1 ITIH3 C4BPA SLC13A5 PLG MT1E APOC3 HPS3 ALDOB PRG4 IGFBP2 HRG CYP8B1 KNG1 C17orf100 MT1G APOC1 TMEM176B AGXT FGL1 CREB3L3 C8A C8G SERPINA10 A2M CYP2E1 UGT2B4 PRAP1 ORM1 KHK ACSL1 CGREF1 FABP1 MT1H TTR CFH MT1M HSD11B1 CPN2 CP AOX1 AHSG HSD17B6 SLC22A7 HP MASP2 SAA2 TFR2 AFM ATF5 BHMT2 C8B TMEM176A HPR ANGPTL3 ORM2 FN1 CYP2C9 HPX SERPINF1 ARG1 PCK1 SLC25A47 APOH
Column: 41467_2019_11266_MOESM4_ESM.xlsx-Supplementary_Data_1-Unnamed_2
Caption: We then measured differential gene expression to phenotypically characterise the different cell groups (Fig. **1**)  Supplementary data 1

Genes (212): A2M A1CF CLDN1 ALDH8A1 PYGL NR0B2 SMLR1 BEX1 RBP5 LEAP2 G6PC1 CYP3A7 PTGR1 ITIH3 SLC22A9 F2 HP SERPINA5 F12 GATM CLU ITIH2 APOH SDC2 MT1H DDC CRYZ GSTA1 ACSS2 AFP ORM1 HPX SELENOP SCD SLC13A5 APOA1 ITIH1 IGFBP1 EPHX2 CYP19A1 C8B DHCR24 ACSL4 SLC22A7 PON3 CCDC152 TCEA3 TF MT1G MT1F DGAT2 SERPINA4 F5 SERPINA11 ADH1A COL2A1 RBP4 IDI1 HPN ADH6 RIDA PHYH NIT2 MT2A PEG10 NINJ1 TM4SF4 PRAP1 FGG PRODH2 MTTP AADAC SERPINC1 PBLD GAMT DLEC1 ORM2 CDO1 PSAT1 C3 LIPC RGN TDO2 SERPINA6 GOT1 VTN APOA2 TM7SF2 CPS1 SULT1E1 MAT1A TMEM176A AGT HSD17B2 HRG ALDH1L1 SLC38A3 GJB1 HYAL1 MASP2 DHCR7 APOB AMBP ASS1 ALDOB ALB AMN MGST1 HGD CRYL1 DPYS XBP1 IGSF1 TTR SLC25A1 SERPINA1 ACADSB AHSG CYP4A11 FBP1 KHK HMGCL SERPINF2 SPP2 SERPINF1 LECT2 PAH CPB2 APOC1 PRXL2A SLC39A5 MAOB NIPSNAP1 SERPINA7 PLG MST1 TMEM176B ALDH2 HGFAC CSF3R FTCD PDZK1 HAL FGB SERPIND1 TM4SF5 DHRS7 LCAT SLC38A4 BHMT BDH1 ASGR1 ALDH7A1 AK4 PROC CFHR1 APOC3 FABP1 MSMO1 STARD10 HMGCS2 GLS2 CYP27A1 VSNL1 SPRYD4 GC ACAA1 ACAA2 APOE GSN F10 FST GPC3 ASGR2 AGXT UGT2B4 FDFT1 TST AGXT2 SLC2A2 ANPEP FGL1 DMGDH LSS AMDHD1 PON1 OTC SULT2A1 ACOX2 EBP AZGP1 PHGDH ANGPTL3 NUPR1 ACSL1 PALMD GALK1 ALDH1A1 BHMT2 C4BPB C8A MT1E SLC39A14 MSRB1 FGA CYP4A22 DLK1 IDH1 ARG1 APOM KNG1 HPD
Column: 41467_2019_11266_MOESM6_ESM.xlsx-Supplementary_Data_3-Unnamed_2
Caption: AFP and DLK1, but negative for traditional biliary markers (Fig. 1b, c, Supplementary Data **3**)  Supplementary data 3

Paper: PMC6659636
